Paper: PMC4356053
Source: Rummagene, which extracts columns of genes from supplementary tables. Genes are given as human symbols even where the study used another organism, and not in the table's order.

Column: 13148_2015_57_MOESM1_ESM.xls-Sheet1-symbol
Genes (988): AARD, ABAT, ABCA7, ABCA8, ABLIM3, ABTB2, ABTB3, ACP6, ACSS1, ACTG2, ACYP2, ADAM19, ADAM23, ADAMTS16, ADAMTS3, ADAMTSL4, ADAP1, ADD3, ADGRD1, ADGRG1, ADRA2C, AFAP1, AGPAT4, AMOT, AMPD3, AMPH, ANGPTL4, ANK2, ANKRD1, ANKRD29, ANKRD6, ANLN, ANOS1, ANXA2R, AOX1, APOBEC3B, ARC, ARFGEF3, ARHGAP11A, ARHGAP19, ARHGAP28, ARHGAP29, ARHGAP33, ARHGAP45, ARHGEF19, ARHGEF26, ARHGEF37, ARHGEF39, ARHGEF4, ARHGEF40, ARL6IP1, ARRB2, ARRDC4, ARSI, ASB5, ASF1B, ASPHD1, ASPM, ASPN, ASS1, ATAD2, ATAD5, ATG16L2, ATP10D, ATP2B4, ATP6V0E1, ATP8B3, AUNIP, AURKA, AURKB, B4GALT1, B4GALT4, BAMBI, BARD1, BCL2L11, BCL2L2, BDNF, BEND7, BHLHE41, BIRC3, BIRC5, BLM, BMF, BMP6, BMPER, BMPR1B, BORA, BRCA1, BRIP1, BRSK2, BST1, BUB1, BUB1B, C18orf54, C1QTNF2, C1QTNF6, C1orf198, C21orf58, C5, C8orf34, CA11, CA2, CACNB4, CADM1, CADM4, CADPS2, CALHM5, CAMK4, CAND2, CASP1, CAVIN2, CBR3, CBX2, CCDC134, CCDC136, CCDC150, CCDC18, CCDC190, CCDC3, CCDC61, CCDC74A, CCDC8, CCDC80, CCDC85C, CCKAR, CCL5, CCN2, CCN6, CCNA2, CCNB1, CCNB2, CCND1, CCND2, CCNE2, CCNF, CCPG1, CD36, CDC20, CDC25A, CDC25B, CDC25C, CDC45, CDC6, CDC7, CDCA2, CDCA3, CDCA4, CDCA5, CDCA7, CDCA8, CDH10, CDH13, CDH2, CDH24, CDH6, CDK1, CDK2, CDK6, CDKN2B, CDKN2C, CDKN3, CDT1, CENPA, CENPE, CENPF, CENPH, CENPI, CENPK, CENPM, CENPN, CENPO, CENPP, CENPU, CENPW, CEP128, CEP152, CEP55, CGAS, CGREF1, CHAF1A, CHAF1B, CHD5, CHEK1, CHTF18, CIP2A, CITED4, CKAP2, CKAP2L, CKS1B, CKS2, CLCN5, CLIC4, CLSPN, CMKLR2, COBLL1, COL11A1, COL13A1, COL14A1, COL15A1, COL21A1, COL27A1, COL5A3, COL7A1, COLEC12, COLGALT2, COMP, CORO1A, COXFA4L2, CPE, CPED1, CPNE2, CPNE7, CPT1C, CREB3L4, CREG1, CRIM1, CRISPLD2, CRLF1, CRYAB, CSF2RB, CST2, CSTA, CTSB, CTTNBP2, CXCL1, CXCL12, CXCL5, CYB5R1, CYBRD1, CYP11A1, CYP26B1, DACT1, DAPK2, DAW1, DBF4, DBF4B, DBP, DCHS1, DDAH1, DDIAS, DDIT3, DDIT4L, DDX11, DDX39A, DENND10, DEPDC1, DEPDC1B, DEPTOR, DGKI, DHFR, DIPK1A, DKK1, DLGAP1, DLGAP5, DNA2, DNAJB4, DNAJB9, DNAJC6, DNM1, DNMT1, DONSON, DRAM1, DSN1, DSP, DTL, DTYMK, DUS3L, DYNC1LI2, DYNC2I2, E2F1, E2F2, E2F8, ECHDC3, ECT2, EDN1, EEIG2, EFEMP1, EFNB3, EGFLAM, ELN, ELOVL5, EME1, EMILIN1, EMP2, ENKD1, ENPP2, ENPP4, EPDR1, EPHA3, EPHA4, EPHA7, EPHB2, EPHB3, EPHB4, EPOR, ERCC6, ERCC6L, ESCO2, ESPL1, ETS2, ETV4, EVI2A, EXO1, EZH2, F2RL1, F3, FABP4, FAM111B, FAM167A, FAM171A1, FAM20C, FANCA, FANCB, FANCC, FANCD2, FANCE, FANCG, FANCI, FANK1, FBXL14, FBXO27, FBXO43, FBXO5, FCRLA, FEN1, FERMT3, FES, FEZ1, FGF1, FGF10, FGF14, FGF18, FGF2, FGF7, FGL2, FHL1, FHL3, FIGNL1, FLG, FLNC, FLT3LG, FMOD, FNDC1, FOXM1, FOXQ1, FRRS1L, FRY, FRZB, FSD1, FST, FTL, FZD6, GAB2, GABBR2, GADD45A, GADD45B, GADL1, GALNT6, GAP43, GAS1, GAS2L3, GAS6, GATA6, GCLC, GDPD3, GEM, GFRA1, GGH, GINS1, GINS2, GINS3, GINS4, GIPC2, GLDN, GLI3, GLRX, GLS, GLYCTK, GMNN, GNA14, GNG12, GPR153, GPR162, GPR176, GPR26, GPRC5A, GPRC5B, GPRIN1, GPSM2, GRAMD2B, GRIA3, GSDMD, GSTM4, GTSE1, GUCY1B1, H1-2, H2AC6, H2AX, H2AZ1, H2BC12, H2BC21, H2BC5, HASPIN, HAUS5, HAUS8, HDAC9, HEBP1, HEBP2, HECW2, HEG1, HELLS, HEXD, HHIP, HHIPL2, HIRIP3, HJURP, HMGB2, HMMR, HPSE, HROB, HSD11B1, HSPB6, HSPB7, HTR2A, HYLS1, IFI27, IFIT2, IFITM1, IGFBP2, IGFBP5, IGIP, IL11RA, IL17RE, IL1A, IL1B, IL27RA, IL31RA, IL32, IL33, IL33R, IL6, IL6R, INA, INCENP, INSC, IQGAP3, IRAG1, IRS1, ISLR2, ITGA10, ITGA11, ITGA2, ITGA6, ITGB8, ITGBL1, ITIH5, ITM2C, ITPKB, ITPRIPL2, JRK, KANK1, KCNB1, KCND1, KCND3, KCNS2, KCTD16, KHDRBS3, KIAA1549L, KIF11, KIF14, KIF15, KIF18A, KIF18B, KIF20A, KIF20B, KIF22, KIF23, KIF24, KIF2C, KIF4A, KIF4B, KLF8, KNL1, KNTC1, KPNA2, KRT15, KRT19, KRT33B, KRTAP1-1, KRTAP1-5, KYNU, LACC1, LAMA1, LAMA3, LAMB1, LAMC2, LBH, LBR, LCORL, LCTL, LDLRAD2, LEP, LGMN, LIG1, LIMCH1, LIMS2, LIN9, LIPE, LMCD1, LMNB1, LMNB2, LMO3, LMO7, LONRF2, LOX, LOXL4, LRIG3, LRRC2, LRRC37A3, LRRC8D, LRRCC1, LSAMP, LSP1, LTBP4, LURAP1L, LY6K, LYPD5, LZTS1, MACF1, MAD2L1, MAF, MAFB, MAFF, MAMDC2, MAMDC4, MAMLD1, MAMSTR, MAP1B, MAP1LC3B, MAP1LC3B2, MAP4K2, MARCHF4, MARCKSL1, MASTL, MBOAT1, MCAM, MCM10, MCM2, MCM3, MCM4, MCM5, MCM6, MCM7, MCM8, MDK, MEDAG, MEGF6, MELK, MEX3A, MFAP3L, MFAP5, MFGE8, MGST2, MICAL1, MICAL2, MIOS, MIS18A, MIS18BP1, MKI67, MLPH, MMP17, MMP3, MMS22L, MND1, MT1A, MTFR2, MTMR11, MTURN, MTUS1, MUTYH, MX1, MXD1, MXD3, MXRA7, MYBL2, MYBPH, MYH15, MYO1D, MYOCD, MYOZ2, NAGS, NALCN, NAP1L2, NASP, NAT14, NAV2, NAV3, NCAPD2, NCAPG, NCAPG2, NCAPH, NCAPH2, NDC80, NEB, NEDD9, NEIL3, NEK2, NEK7, NEMP1, NEMP2, NETO2, NEURL1B, NIM1K, NINL, NIPAL3, NMNAT2, NMT2, NOS1, NOVA1, NPAS2, NPTX1, NR2F1, NRCAM, NRGN, NSD2, NT5C2, NTN4, NUF2, NUSAP1, NXN, NXPH3, OAS3, OGN, OIP5, OLFM1, OLFM2, OLFML2B, OLFML3, OMD, ORC1, ORC6, OSBPL7, OSR2, OSTM1, OSTN, OXTR, PADI1, PAFAH1B3, PALLD, PALM, PAMR1, PAPPA, PAPPA2, PAQR4, PARD3B, PARPBP, PASK, PAWR, PBK, PCDHGA4, PCLAF, PCNA, PCOLCE, PCSK9, PDE11A, PDE1C, PDE4B, PDGFRL, PDPN, PEA15, PENK, PER2, PER3, PERP, PFAS, PGF, PGGHG, PGM5, PGRMC2, PHF19, PI15, PIF1, PIMREG, PIP5KL1, PITPNC1, PITX2, PKMYT1, PKN3, PLA2G2A, PLA2G4A, PLAG1, PLAT, PLEKHG1, PLEKHG2, PLEKHG3, PLEKHO1, PLK1, PLK4, PLSCR4, PLXNA2, PMAIP1, PNMA2, POC1A, PODN, PODXL2, POLA1, POLA2, POLD1, POLD3, POLE, POLE2, POLQ, POSTN, PPM1H, PPM1L, PPP1R14C, PPP1R3C, PPP1R9A, PPP2R2C, PRC1, PREX1, PRIM1, PRNP, PROSER2, PRR11, PRSS12, PRSS23, PSG4, PSG5, PSMC3IP, PSRC1, PTCH1, PTCH2, PTCHD4, PTGER4, PTGFR, PTGIS, PTN, PTPRC, PTPRR, PTTG1, PTX3, PXDC1, RAB6B, RACGAP1, RAD51, RAD51AP1, RAD54B, RAD54L, RADX, RAPGEF3, RAPH1, RASA2, RASL11A, RASSF2, RBL1, RBM24, RCOR2, RDH10, RECK, RFC2, RFC3, RFC4, RFC5, RFX8, RGMA, RGS11, RGS17, RHOJ, RIMS1, RIMS4, RMI2, RNASEH2A, RNF11, RNF150, RNF185, ROR1, RPL22L1, RPL39L, RPS6KA1, RRAS2, RRM1, RRM2, SACK1D, SALL2, SAMD4A, SAPCD2, SBSN, SCARA3, SCD, SCD5, SCLT1, SEL1L3, SELENBP1, SEMA3B, SEMA4B, SEMA5A, SEMA6B, SERPINA3, SERPINB2, SERPINB7, SERPINE1, SERPINE2, SERPINI1, SETD7, SEZ6L2, SFRP4, SFXN2, SGCD, SGMS2, SGO1, SGO2, SH2D4A, SH3BP1, SH3TC1, SHCBP1, SHMT1, SHROOM2, SIK1, SIPA1, SKA1, SKA3, SKAP2, SLC19A1, SLC1A1, SLC1A2, SLC29A1, SLC2A12, SLC38A4, SLC40A1, SLC43A1, SLC43A2, SLC5A6, SLC6A4, SLC7A8, SLC9A9, SMC4, SMURF2, SNED1, SNX10, SORCS2, SORT1, SOX11, SOX5, SPAG5, SPATA6, SPC24, SPC25, SPMIP4, SPOCD1, SPON1, SPTBN4, SPTLC3, SPX, SRGN, STC2, STIL, STK38L, STMN1, STOX2, STS, STX1B, SUSD2, SUV39H1, SV2A, SVEP1, SYNE1, SYNE2, SYNGR1, SYNPO2, SYPL2, SYT15, TACC3, TAX1BP1, TBX2, TBX5, TDP1, TEAD2, TEAD4, TEDC1, TEDC2, TEK, TENT5B, TFAP4, TFEB, TFPI2, TGFBR1, TGFBR2, TGIF2, THBS1, THBS4, THEMIS2, THOC6, TICRR, TIMELESS, TIMP1, TIMP3, TIPE1, TIPE3, TJP2, TK1, TLCD2, TLL1, TLL2, TM4SF1, TM4SF4, TMCO6, TMEM119, TMEM178B, TMEM200A, TMEM229B, TMEM25, TMEM26, TMEM38A, TMEM47, TMEM97, TMPO, TMT1A, TMTC1, TNC, TNFAIP3, TNFRSF11B, TNFRSF19, TNFRSF8, TNFSF9, TNS2, TONSL, TOP2A, TP53INP2, TPX2, TRAIP, TRAK2, TRERF1, TRIM14, TRIM29, TRIM46, TRIM6, TRIM9, TRIP13, TRNP1, TROAP, TSC22D1, TSPAN15, TTC9, TTK, TTYH2, TUB, TWIST1, TXNRD1, TYMS, UACA, UAP1, UAP1L1, UBE2C, UBE2T, UCHL1, UCP2, ULBP3, UNC5A, UNC5C, USP53, VCAN, VEPH1, VGLL3, VIT, VRK1, VSTM2L, VWA1, WDHD1, WDR62, WDR76, WDR90, WNT2, WNT5A, WNT7B, WRAP53, WWC1, XRCC2, ZGRF1, ZNF365, ZNF385B, ZNF496, ZNF608, ZNF610, ZNF70, ZNF792, ZNF853, ZWINT

Column: 13148_2015_57_MOESM1_ESM.xls-Sheet1-ensembl_gene_id
Genes (1008): AARD, ABAT, ABCA7, ABCA8, ABLIM3, ABTB2, ABTB3, ACKR4, ACP6, ACSS1, ACTG2, ACYP2, ADAM19, ADAM23, ADAMTS16, ADAMTS3, ADAMTS7, ADAMTSL4, ADAP1, ADD3, ADGRD1, ADGRG1, ADRA2C, AFAP1, AGPAT4, AK4, AMOT, AMPD3, AMPH, ANGPTL4, ANK2, ANKRD1, ANKRD29, ANKRD6, ANLN, ANOS1, ANXA2R, AOX1, APOBEC3B, ARC, ARFGEF3, ARHGAP11A, ARHGAP19, ARHGAP28, ARHGAP29, ARHGAP33, ARHGAP45, ARHGEF19, ARHGEF26, ARHGEF37, ARHGEF39, ARHGEF4, ARHGEF40, ARL6IP1, ARRB2, ARRDC4, ARSI, ASB5, ASF1B, ASPHD1, ASPM, ASPN, ASS1, ATAD2, ATAD5, ATG16L2, ATP10D, ATP2B4, ATP6V0E1, ATP8B3, AUNIP, AURKA, AURKB, B4GALT1, B4GALT4, BAMBI, BARD1, BCL2L11, BCL2L2, BDNF, BEND7, BHLHE41, BIRC3, BIRC5, BLM, BMF, BMP6, BMPER, BMPR1B, BORA, BRCA1, BRINP1, BRIP1, BRSK2, BST1, BUB1, BUB1B, C18orf54, C1QTNF2, C1QTNF6, C1orf198, C21orf58, C5, C8orf34, CA11, CA2, CACNB4, CADM1, CADM4, CADPS2, CALHM5, CAMK4, CAND2, CASP1, CAVIN2, CBR3, CBX2, CCDC134, CCDC136, CCDC150, CCDC18, CCDC190, CCDC3, CCDC61, CCDC74A, CCDC8, CCDC80, CCDC85C, CCKAR, CCN2, CCN3, CCN6, CCNA2, CCNB1, CCNB2, CCND1, CCND2, CCNE2, CCNF, CCPG1, CD36, CDC20, CDC25A, CDC25B, CDC25C, CDC45, CDC6, CDC7, CDCA2, CDCA3, CDCA4, CDCA5, CDCA7, CDCA8, CDH10, CDH13, CDH2, CDH24, CDH6, CDK1, CDK2, CDK6, CDKN2B, CDKN2C, CDKN3, CDT1, CENPA, CENPE, CENPF, CENPH, CENPI, CENPK, CENPM, CENPN, CENPO, CENPP, CENPU, CENPW, CEP128, CEP152, CEP55, CGAS, CGREF1, CHAF1A, CHAF1B, CHD5, CHEK1, CHTF18, CIP2A, CIT, CITED4, CKAP2, CKAP2L, CKS1B, CKS2, CLCN5, CLIC4, CLSPN, CMKLR2, COBLL1, COL11A1, COL13A1, COL14A1, COL15A1, COL21A1, COL27A1, COL5A3, COL7A1, COLEC12, COLGALT2, COMP, CORO1A, COXFA4L2, CPE, CPED1, CPNE2, CPNE7, CPT1C, CREB3L4, CREG1, CRIM1, CRISPLD2, CRLF1, CRYAB, CSF2RB, CST2, CSTA, CTSB, CTTNBP2, CXCL1, CXCL12, CXCL5, CYB5R1, CYBRD1, CYP11A1, CYP26B1, DACT1, DAPK2, DAW1, DBF4, DBF4B, DBP, DCHS1, DDAH1, DDIAS, DDIT3, DDIT4L, DDX11, DDX39A, DENND10, DEPDC1, DEPDC1B, DEPTOR, DGKI, DHFR, DIPK1A, DKK1, DLGAP1, DLGAP5, DNA2, DNAJB4, DNAJB9, DNAJC6, DNM1, DNMT1, DONSON, DRAM1, DSN1, DSP, DTL, DTYMK, DUS3L, DYNC1LI2, DYNC2I2, DYNLL2, E2F1, E2F2, E2F8, ECHDC3, ECT2, EDN1, EEIG2, EFEMP1, EFNB3, EGFLAM, ELN, ELOVL5, EME1, EMILIN1, EMP2, ENKD1, ENPP2, ENPP4, EPDR1, EPHA3, EPHA4, EPHA7, EPHB2, EPHB3, EPHB4, EPOR, ERCC6, ERCC6L, ESCO2, ESPL1, ETS2, ETV4, EVI2A, EXO1, EZH2, F2RL1, F3, FABP4, FAM111B, FAM167A, FAM171A1, FAM20C, FANCA, FANCB, FANCC, FANCD2, FANCE, FANCG, FANCI, FANK1, FBXL14, FBXO27, FBXO43, FBXO5, FCRLA, FEN1, FERMT3, FES, FEZ1, FGF1, FGF10, FGF14, FGF18, FGF2, FGF7, FGL2, FHL1, FHL3, FIGNL1, FLG, FLNC, FLT3LG, FMOD, FNDC1, FOXM1, FOXQ1, FRRS1L, FRY, FRZB, FSD1, FST, FTL, FZD6, GAB2, GABBR2, GADD45A, GADD45B, GADL1, GALNT6, GAP43, GAS1, GAS2L3, GAS6, GATA6, GCLC, GDPD3, GEM, GFRA1, GGH, GINS1, GINS2, GINS3, GINS4, GIPC2, GLDN, GLI3, GLRX, GLS, GLYCTK, GMNN, GNA14, GNG12, GPR153, GPR162, GPR176, GPR26, GPRC5A, GPRC5B, GPRIN1, GPSM2, GRAMD2B, GRIA3, GSDMD, GSTM4, GTSE1, GUCY1B1, H1-2, H2AC6, H2AX, H2AZ1, H2BC12, H2BC21, H2BC4, H2BC5, H4C8, HASPIN, HAUS5, HAUS8, HDAC9, HEBP1, HEBP2, HECW2, HEG1, HELLS, HEXD, HHIP, HHIPL2, HIRIP3, HJURP, HMCN2, HMGB2, HMGN2, HMMR, HPSE, HROB, HSD11B1, HSPB6, HSPB7, HTR2A, HYLS1, IFI27, IFIT2, IFITM1, IGFBP2, IGFBP5, IGIP, IL11RA, IL17RE, IL1A, IL1B, IL27RA, IL31RA, IL32, IL33, IL33R, IL6, IL6R, INA, INAFM2, INCENP, INSC, IQGAP3, IRAG1, IRS1, ISLR2, ITGA10, ITGA11, ITGA2, ITGA6, ITGB8, ITGBL1, ITIH5, ITM2C, ITPKB, ITPRIPL2, JRK, KANK1, KCNB1, KCND1, KCND3, KCNJ12, KCNS2, KCTD16, KHDRBS3, KIAA1549L, KIF11, KIF14, KIF15, KIF18A, KIF18B, KIF20A, KIF20B, KIF22, KIF23, KIF24, KIF2C, KIF4A, KIF4B, KLF8, KNL1, KNTC1, KPNA2, KRT15, KRT19, KRT33B, KRT34, KRTAP1-1, KRTAP1-5, KRTAP2-3, KYNU, LACC1, LAMA1, LAMA3, LAMB1, LAMC2, LBH, LBR, LCORL, LCTL, LDLRAD2, LEP, LGMN, LIG1, LIMCH1, LIMS2, LIN9, LIPE, LMCD1, LMNB1, LMNB2, LMO3, LMO7, LOC124902694, LONRF2, LOX, LOXL4, LRIG3, LRRC2, LRRC37A3, LRRC8D, LRRCC1, LSAMP, LSP1, LTBP4, LURAP1L, LY6K, LYPD5, LZTS1, MAD2L1, MAF, MAFB, MAFF, MAMDC2, MAMDC4, MAMLD1, MAMSTR, MAP1B, MAP1LC3B, MAP4K2, MARCHF4, MARCKSL1, MASTL, MATN2, MBOAT1, MCAM, MCM10, MCM2, MCM3, MCM4, MCM5, MCM6, MCM7, MCM8, MDK, MEDAG, MEGF6, MELK, MEX3A, MFAP3L, MFAP5, MFGE8, MGST2, MICAL1, MICAL2, MIOS, MIS18A, MIS18BP1, MKI67, MLPH, MMP17, MMP3, MMS22L, MND1, MT1A, MTFR2, MTMR11, MTURN, MTUS1, MUTYH, MX1, MXD1, MXD3, MXRA7, MYBL2, MYBPH, MYH15, MYO1D, MYOCD, MYOZ2, NAGS, NALCN, NAP1L2, NASP, NAT14, NAV2, NAV3, NCAPD2, NCAPG, NCAPG2, NCAPH, NCAPH2, NDC80, NEB, NEDD9, NEIL3, NEK2, NEK7, NEMP1, NEMP2, NETO2, NEURL1B, NIM1K, NINL, NIPAL3, NMNAT2, NMT2, NOS1, NOVA1, NPAS2, NPTX1, NR2F1, NRCAM, NRGN, NSD2, NT5C2, NTN4, NUF2, NUSAP1, NXN, NXPH3, OAS3, OGN, OIP5, OLFM1, OLFM2, OLFML2B, OLFML3, OMD, ORC1, ORC6, OSBPL7, OSR2, OSTM1, OSTN, OXTR, PADI1, PAFAH1B3, PALLD, PALM, PAMR1, PAPPA, PAPPA2, PAQR4, PARD3B, PARPBP, PASK, PAWR, PBK, PCDHGA4, PCDHGC5, PCLAF, PCNA, PCOLCE, PCSK6, PCSK9, PDE11A, PDE1C, PDE4B, PDGFRL, PDPN, PEA15, PENK, PER2, PER3, PERP, PFAS, PGF, PGGHG, PGM5, PGRMC2, PHF19, PI15, PIF1, PIMREG, PIP5KL1, PITPNC1, PITX2, PKMYT1, PKN3, PLA2G2A, PLA2G4A, PLAG1, PLAT, PLEKHG1, PLEKHG2, PLEKHG3, PLEKHO1, PLK1, PLK4, PLSCR4, PLXNA2, PMAIP1, PNMA2, POC1A, PODN, PODXL2, POLA1, POLA2, POLD1, POLD3, POLE, POLE2, POLQ, POSTN, PPM1H, PPM1L, PPP1R14C, PPP1R3C, PPP1R9A, PPP2R2C, PRC1, PREX1, PRIM1, PRNP, PROSER2, PRR11, PRSS12, PRSS23, PSG4, PSG5, PSMC3IP, PSRC1, PTCH1, PTCH2, PTCHD4, PTGER4, PTGFR, PTGIS, PTN, PTPRC, PTPRR, PTTG1, PTX3, PXDC1, RAB6B, RACGAP1, RAD51, RAD51AP1, RAD54B, RAD54L, RADX, RAPGEF3, RAPH1, RASA2, RASL11A, RASSF2, RBL1, RBM24, RCOR2, RDH10, RECK, RECQL4, REXO5, RFC2, RFC3, RFC4, RFC5, RFX8, RGMA, RGS11, RGS17, RHOJ, RIMS1, RIMS4, RMI2, RNASEH2A, RNF11, RNF150, RNF185, ROR1, RPL22L1, RPL39L, RPS6KA1, RRAS2, RRM1, RRM2, SACK1D, SALL2, SAMD4A, SAPCD2, SBSN, SCARA3, SCD, SCD5, SCLT1, SEL1L3, SELENBP1, SEMA3B, SEMA4B, SEMA5A, SEMA6B, SERPINA3, SERPINB2, SERPINB7, SERPINE1, SERPINE2, SERPINI1, SETD7, SEZ6L2, SFRP4, SFXN2, SGCD, SGMS2, SGO1, SGO2, SH2D4A, SH3BP1, SH3TC1, SHCBP1, SHMT1, SHROOM2, SIK1, SIPA1, SKA1, SKA3, SKAP2, SLC19A1, SLC1A1, SLC1A2, SLC29A1, SLC2A12, SLC38A4, SLC40A1, SLC43A1, SLC43A2, SLC5A6, SLC6A4, SLC7A8, SLC9A9, SMC4, SMIM34, SMURF2, SNED1, SNX10, SORCS2, SORT1, SOX11, SOX5, SPAG5, SPATA6, SPC24, SPC25, SPMIP4, SPOCD1, SPTBN4, SPTLC3, SPX, SRGN, STC2, STIL, STK38L, STMN1, STOX2, STS, STX1B, SUSD2, SUV39H1, SV2A, SVEP1, SYNE1, SYNE2, SYNGR1, SYNPO2, SYPL2, SYT15, TACC3, TAX1BP1, TBX2, TBX5, TDP1, TEAD2, TEAD4, TEDC1, TEDC2, TEK, TENT5B, TFAP4, TFEB, TFPI2, TGFBR1, TGFBR2, TGIF2, THBS1, THBS4, THEMIS2, THOC6, TICRR, TIMELESS, TIMP1, TIMP3, TIPE1, TIPE3, TJP2, TK1, TLCD2, TLL1, TLL2, TM4SF1, TM4SF4, TMCO6, TMEM119, TMEM178B, TMEM200A, TMEM229B, TMEM25, TMEM26, TMEM38A, TMEM47, TMEM97, TMPO, TMSB15B, TMT1A, TMTC1, TNC, TNFAIP3, TNFRSF11B, TNFRSF19, TNFRSF8, TNFSF9, TNS2, TONSL, TOP2A, TP53INP2, TPX2, TRAIP, TRAK2, TRERF1, TRIM14, TRIM29, TRIM46, TRIM6, TRIM9, TRIP13, TRNP1, TROAP, TSC22D1, TSPAN15, TTC9, TTK, TTYH2, TUB, TWIST1, TXNRD1, TYMS, UACA, UAP1, UAP1L1, UBE2C, UBE2T, UCHL1, UCP2, ULBP3, UNC5A, UNC5C, USP53, VCAN, VEPH1, VGLL3, VIT, VRK1, VSTM2L, VWA1, WDHD1, WDR62, WDR76, WDR90, WNT2, WNT5A, WNT7B, WRAP53, WWC1, XG, XRCC2, ZGRF1, ZNF365, ZNF385B, ZNF496, ZNF608, ZNF610, ZNF70, ZNF792, ZNF853, ZWINT
